Source: Rummagene, which extracts columns of genes from supplementary tables. Genes are given as human symbols even where the study used another organism, and not in the table's order.

Genes (14): DHX30 FUS EWSR1 HNRNPA1 HNRNPK HNRNPA2B1 NONO ASCC1 HNRNPU FXR1 HNRNPC AIMP1 EEF2 HNRNPH1
Column: GTC-29-746-s001.pdf-78-Gene_1

Genes (6): TARDBP SNRPB RBM28 U2AF2 VIM PRKRA
Column: GTC-29-746-s001.pdf-79-NPM1

Paper: PMC11447829
